Paper: PMC8974295
Source: Rummagene, which extracts columns of genes from supplementary tables. Genes are given as human symbols even where the study used another organism, and not in the table's order.

Column: fgene-13-849227.nxml--Gene
Caption: gene rs11030101/rs2030324/rs6265 AAC haplotype frequency between the schizophrenia and control groups (p < 0.05, **Table 8**)  Analysis of haplotype distribution between the schizophrenia and control groupsBDNFAATAGCTGCCREBTG
Genes (5): SERPINA1, TG, CREB1, BDNF, TGM2
